Gene lists read by software from the paper's tables and supplementary files (Rummagene). Names were converted to human gene symbols, whatever the organism studied; row order is not kept.

Genes (5): PRB3 CLIC1 GPANK1 BAG6 C6orf47
Column: bioengineering-12-01044.nxml-Table_1-Geometry_Variation; bioengineering-12-01044.nxml-Table_2-Unnamed_0

Paper: PMC12561216
